Gene lists read by software from the paper's tables and supplementary files (Rummagene). Names were converted to human gene symbols, whatever the organism studied; row order is not kept.

Genes (8): SP2, SP8, SP6, SP4, SP1, SP7, SP5, SP3
Column: plants-11-01469.nxml--Unnamed_0
Caption: the Klina river is the second-biggest tributary of the Drini i Bardhë river basin (**Table 1**)  The sampling sites with geographic coordinates, hydro morphology and Riparian vegetationSP1SP2SP3SP4SP5SP6SP7SP8

Paper: PMC9183134
